Source: Rummagene, which extracts columns of genes from supplementary tables. Genes are given as human symbols even where the study used another organism, and not in the table's order.

Genes (16): HMOX1, ERBB2, DNMT1, CAT, AR, NOTCH1, MMP2, TP53, ESR1, CCND1, SOD2, MMP9, CTNNB1, PPARG, NOS2, VEGFA
Column: fphar-13-855926.nxml--Gene
Caption: pretreated for the docking task, and the specific docking parameter information is shown in **Table 3**  Molecular docking parametersVEGFACATMMP9PPARGHMOX1NOTCH1SOD2ESR1CCND1MMP2NOS2CTNNB1ARDNMT1ERBB2TP53

Paper: PMC8981030
